Paper: PMC10891140
Source: Rummagene, which extracts columns of genes from supplementary tables. Genes are given as human symbols even where the study used another organism, and not in the table's order.

Column: 41467_2024_45526_MOESM4_ESM.xlsx-Supplementary_Fig_1-Unnamed_1
Genes (5): TNF, IL6, IL13, IL10, IL2
